Gene lists read by software from the paper's tables and supplementary files (Rummagene). Names were converted to human gene symbols, whatever the organism studied; row order is not kept.

Genes (19): KLHDC8A, KCTD16, CLDN16, RELN, PRR15, ZCCHC12, CCL21, HPCAL4, LYVE1, APOD, GABRB2, DPT, OSR1, LRRK2, TMEM215, LIPH, SLIT1, LRRN4CL, ADH1B
Column: tcr-08-04-1158.nxml--Symbol
Caption: top 10 up- and down-regulated differentially expressed mRNAs were listed in Table 1 and **Table 2**  Top 10 up- and down-regulated differentially expressed mRNAs in follicular variant of papillary thyroid carcinomaTMEM215ZCCHC12SLIT1PRR15LIPHKLHDC8AGABRB2CLDN16LRRK2HPCAL4CCL21C6orf176LRRN4CLRELNAPODDPTKCTD16OSR1ADH1BLYVE1

Paper: PMC8798906
